Paper: PMC6945416
Source: Rummagene, which extracts columns of genes from supplementary tables. Genes are given as human symbols even where the study used another organism, and not in the table's order.

Column: 12967_2019_Article_2188.nxml--Gene_names
Caption: RA patients (n = 15) and healthy controls (n = 15) were merged in **3**  Proteins found differentially expressed between HV and RA patients with LC/MS–MS analysisAPOHSERPINA7KLKB1LBPCHL1CFBSERPINF1SERPINA6FETUBC1QCFCN2C7CFHATRNSERPINA5C5ADIPOQORM2CRTAC1
Genes (19): ADIPOQ, APOH, ATRN, C1QC, C5, C7, CFB, CFH, CHL1, CRTAC1, FCN2, FETUB, KLKB1, LBP, ORM2, SERPINA5, SERPINA6, SERPINA7, SERPINF1
